Paper: PMC3400735
Gene lists read by software from the paper's tables and supplementary files (Rummagene). Names were converted to human gene symbols, whatever the organism studied; row order is not kept.

Column: ejhg201223a.nxml--Unnamed_0
Caption: were found. The previously LQTS-associated variants identified in the ESP population are listed in **Table 1**  Variants associated with LQTS present in the ESP populationGeneKCNQ1KCNH2SCN5AANK2KCNE1KCNE2KCNJ2CACNA1CCAV3SCN4BAKAP9SNTA1KCNJ5e
Genes (12): CACNA1C ANK2 SCN4B KCNQ1 SNTA1 AKAP9 KCNE2 KCNH2 KCNE1 CAV3 SCN5A KCNJ2

Column: ejhg201223a.nxml--Unnamed_6
Genes (7): KCNQ1 KCNH2 AKAP9 SNTA1 SCN5A KCNE2 CAV3
